Paper: PMC13712871
Source: Rummagene, which extracts columns of genes from supplementary tables. Genes are given as human symbols even where the study used another organism, and not in the table's order.

Column: v1.xml-TABLE_1-Gene_symbol
Genes (20): AMOTL2, ATF4, BAHCC1, BIRC2, CCN1, CLDN4, EPHA2, HERPUD1, HMOX1, HSPA1A, HSPA5, LAMA4, MAP3K1, NFKBIA, NFKBIZ, NUAK2, NUFIP2, PLK2, SEC24D, TNFAIP3

Column: v1.xml-TABLE_3-Gene
Genes (13): ATF4, CEBPB, CEBPG, DDIT3, DNAJB1, DNAJB9, DNAJC3, ERO1B, HMOX1, HSPA5, PPP1R15A, SYVN1, TRAF2

Column: jvi.01233-26-s0001.pdf-1-Unnamed_0
Genes (20): DDIT4, DDX60, GBP1, IFI44, IFIH1, IFIT1, IFIT1B, IFIT2, IFIT3, IFIT5, IRF1, ISG15, ISG20, MX1, MX2, OAS1, OAS2, RIGI, RSAD2, ZC3HAV1
